Paper: PMC4416323
Gene lists read by software from the paper's tables and supplementary files (Rummagene). Names were converted to human gene symbols, whatever the organism studied; row order is not kept.

Column: 40164_2015_4_MOESM1_ESM.docx-3-Antibody
Genes (9): CXCR4, CXCL13, CXCL12, S1PR2, CCR7, CXCR5, S1PR3, CCL21, S1PR1
